Source: Rummagene, which extracts columns of genes from supplementary tables. Genes are given as human symbols even where the study used another organism, and not in the table's order.

Genes (30): ACTC1, ADGRB1, ARCN1, BRAF, BRINP1, CASP1, CASP8, CBFA2T2, DENND2B, FGF20, GPR183, IFNA5, IGFBP1, MMP16, MYO1A, NDRG2, PTPN13, RBBP9, RECK, RELA, SCGB2A1, SERPINB13, SH3BP2, SLC22A4, STAG1, TERF1, TNFRSF18, VEGFA, WRN, XRCC3
Column: cin-15-2016-045.nxml--GENE_SYMBOL
Caption: A few selected annotations appear in Figure 1. More specific annotations are shown in **Table 1**  Concordant up (labeled) and down and also discordant (u-d) DEG regulationsCTAG1 upERG upXPC upACTCARCN1BAI1BRAFCASP8CBFA2T2DBCCR1EBI2FGF20FKSG2IFNA5IGFBP1MGB2MMP16MYO1ANDRG2P45PTPN13RBBP9RECKRELASERPINB13SH3BP2SLC22A4ST5STAG1TERF1TL132TNFRSF18VEGFWRNXRCC3CYP1A2 u-dGML u-dHHGF u-dIL26 u-dSEL1L u-dDCC u-d

Paper: PMC4849425
